Paper: PMC1853103
Source: Rummagene, which extracts columns of genes from supplementary tables. Genes are given as human symbols even where the study used another organism, and not in the table's order.

Column: 1471-2490-7-6.nxml--Gene
Caption: a Venn diagram. The SP transcriptome contained 5,011 probesets while the ABCG2+ transcriptome contained 2**3**  List of stem cell markers. Columns list the gene as detected (+) or undetected (-) in the SP, ABCG2 and CD31 cell transcriptomesALPPAFPBMP-4TTNFRSF8TDGF-1GATA-4FOXD3NR6A1HNF-4ANESN-CAMPOU5F1PAX6KITTERTVM
Genes (11): AFP, TNFRSF8, POU5F1, TERT, TBXT, NES, FOXD3, KIT, PAX6, ALPP, NR6A1

Column: 1471-2490-7-6-S2.xls-Sheet1-Common
Caption: Transcriptome analysis of the SP and ABCG**2**  Additional file 2ABCG2 unique genes. Transcriptome analysis of prostate ABCG2+ detected 1291 probesets not detected in the SP or endothelial data with a raw fluorescence signal > 50, 232 probesets with signal > 100  Click here for file
Genes (736): PDHA1, JAZF1, CCNL1, PAWR, BOLA1, FLAD1, STIM2, IGF2BP1, SPIDR, ITPR2, AFF3, MSH2, ADNP, ZNF71, CMTM1, ARL5A, BRAF, ZNF135, PKD1, E2F5, SASH1, ZEB2, SMARCAL1, VPS9D1, OSBPL3, PHTF1, CNTROB, NPEPL1, KCNK7, PICALM, SENP6, TXNL1, LAMA4, PTK7, HBS1L, ESYT2, MED8, ANO2, UNC93B1, IFT81, LRRC8B, PCDHB6, JCAD, HSD11B1L, PTPN11, BAIAP3, CPT1C, ITGA1, AGO4, PKLR, MPRIP, MAPKAP1, PLA2G15, VCX2, MYH9, HP1BP3, ATOH8, VCPIP1, ZHX2, BBS1, PPP6R3, GTSE1, SPEN, PI4K2A, MSH6, KMT2E, MSI2, OGFR, RNF146, PDK2, SRPK2, USP31, ERAP2, KIF3A, SLC18A2, RANBP9, PLAC9, PTBP1, MSL3, NELFA, AFF4, GALNT2, NOL4L, TMF1, PIWIL4, SLC38A3, GH1, CPNE5, GABPB2, ZFP36L2, ZNF177, NMNAT3, APOBEC3C, TRIM2, CRYZL1, DRD2, IDUA, NPTN, METRNL, VTN, EIF5B, PHPT1, AQR, MIPEP, EML5, MID1, GLT8D1, EML4, KSR1, AURKAIP1, BCAS3, PLPP3, ABCA7, MR1, SLC20A2, HRH3, FAM149B1, PAN3, ADAMTS5, EXOC2, PIK3R1, CEP68, FBP1, ZBTB48, CBFA2T3, PDE7B, TSNAXIP1, TMEM176B, ZC4H2, BARD1, TP53TG5, TUBG2, PPP6R2, PML, EFCAB11, SLC43A1, MYOM1, THOC2, VTI1A, RRP12, PTK6, PDE8A, FKBP5, ATG2B, SPECC1, CDAN1, ADORA1, CRIM1, LRRN3, SIVA1, SYNC, FZR1, JUND, HIPK3, LRP8, NLK, GOLM2, BAG5, EGLN1, ARHGEF7, DSN1, USO1, ARFGEF1, TRIM68, TBXA2R, FMNL2, CAMTA1, TTBK2, KIF1B, RNF112, PTMS, SDCCAG8, GPALPP1, VPS13A, TYRO3, TOR3A, RCN1, BCKDHA, CRYGD, EXD2, COQ4, CCPG1, BAIAP2, SLC7A1, ANKRD11, TTI1, GLCE, NFIB, SEMA6D, ARHGEF12, SH3YL1, MTOR, ARNT, UBE4B, RNF38, SNX25, AAK1, SPOP, RAI1, MTR, HACD3, BCAS4, SEC63, CPSF6, NF1, MAP2K2, CAMK2D, COMMD10, HEYL, ZNF75D, ZNF224, CILK1, MMD, DEF6, CCR1, MRPL43, POT1, RHOF, MTHFD1L, CPLX1, FTCD, NR1H3, NPEPPS, PRKCG, KCNMB3, SLC2A4RG, AKT3, POLR2D, PMP22, DOCK1, GNAZ, KAZALD1, ZNF490, PIGK, KLHL29, SLC30A7, CLCC1, ITSN1, SIK2, SSBP3, TFG, ZFHX2, SSH1, VPS37A, PSIP1, UGGT1, NDUFB7, ANAPC10, BCAP29, APBA3, RNF213, SORBS1, BOK, NRDE2, KIAA0930, FBXL17, ENTPD1, NAA15, ARHGAP18, CD99L2, POLI, PIAS2, PTPN1, GPR146, NLN, HMGA1, MECOM, PDK3, SNAP23, TCF7L2, MRPL39, SMAD1, TACC1, ANXA1, BRF1, ATN1, DNAJC7, B4GALT1, CCDC88C, FADS2, ZFAND6, BNIP3, RBM5, DEAF1, DCUN1D1, STAU2, PPP1R3D, RNMT, PANK3, SMURF1, MRPS5, ADCK2, RCC1L, ENG, PMM1, NOM1, ATP5F1C, PNISR, PSMB1, UBE2B, SLC38A6, USP34, PITPNM2, CALCOCO2, MTCH2, DLX2, OGDH, CPT2, AGFG2, ALPP, ZNF101, KHDRBS1, CALD1, EPM2A, SMG7, ARL6, PCDHB10, HNRNPM, ARHGAP5, ULK1, TRIO, F11R, USP46, FNBP4, RPS6KA2, MAP4K3, PLXDC1, ADAM28, API5, PITPNC1, POMZP3, GRB10, SEC22C, OXR1, UBE2H, SLC1A1, MCPH1, LIMD1, PDCD5, MIS18A, SPMIP4, FBXO42, FARP1, WASL, MEIS2, RBFOX2, PCDHB12, PIAS1, HMX1, ZMYM2, C1GALT1, ATP11B, GCKR, BRMS1L, ATG7, ANKMY1, TRIM15, TPCN2, MMS19, DOCK9, MED6, RBM39, GATM, NUDT21, GNG12, JKAMP, STAT3, SMPD1, CCNK, ZNF479, ITPR1, GOSR2, CYBRD1, WNK1, IL12A, INIP, ELAVL3, CALM2, GTF3C3, LDLRAP1, TRAM2, P3H4, PCDHB11, NSD2, MBD6, PABIR1, EPOR, TRAK2, BRWD1, MMP15, BIN3, ALDH3B1, FBXO24, CSNK1G1, ARL15, MAPK8IP3, MTRF1, GATA6, BAALC, CLEC1B, STX4, ICAM1, ACADSB, IL13RA1, SEC24D, PAFAH1B1, GATAD1, ZNF277, NAT14, GIMAP1, SNRK, GLI1, RNF2, FGF7, HOXB5, VCPKMT, MAPK1, PDSS2, STK10, RNF150, NUDCD1, USHBP1, FKBP7, LCA5, NOS2, UBR5, DCAF8, KMT2A, ARHGAP32, ZMYND11, STK38, PLPP1, MED13, SCUBE3, IREB2, RBMS2, CCNI, HINT3, CINP, SRD5A1, MEAK7, FGFR1, PRKAG2, ELF2, FUT8, WNT5A, CMTM7, AIMP2, FBXO7, PHC3, SLC71A1, ALDH3A2, AP2A1, GLYR1, PCGF5, ZFYVE19, TAF15, PHLPP1, TFDP1, ZCCHC2, NOTCH4, CLINT1, NCR3, LENG9, P3H3, PIGL, SFT2D1, PIGQ, TMEM183A, MED26, DUS4L, GLIPR2, MLF1, SLC30A9, RFX3, TCF19, NEIL2, MYOF, GTF3C4, WIZ, ZFAND3, GRAMD1A, PSMD7, SCAF4, FAM20C, MYO1D, GMDS, UBE2J1, ZAN, SLC26A6, NFATC1, GRK3, PURG, CDC14A, RHBDD3, SRGAP2, NDUFS8, NFYA, LCP2, APLN, BMP7, MYCBP, WNT11, SUGP2, SEC31B, PLD1, IDH2, BPHL, ALPK3, CSNK1A1, CSH2, SURF2, FILIP1, GLI4, DLD, DOK4, DCAF6, HIPK2, FAM53B, CDC42BPB, RASGRP2, CNOT7, CCSER2, U2AF2, EPS15L1, ZBTB44, NR3C2, VAMP4, QKI, IGFBP7, ASB8, ZNF124, MED13L, ODF2, RPRD1B, DYNC2H1, UBTF, DACH1, TNK2, KCNAB2, PPP2R3A, RPS19, SYNJ2, CARM1, RNF123, DTD2, CLCN4, PER1, YWHAH, CFP, DTNBP1, MEMO1, FNDC3B, ST3GAL2, HOXD4, ATXN2L, ATP6V1A, WDFY3, SPSB2, RAP1A, AASS, DIP2C, SARDH, AMMECR1, RRP36, SETBP1, ZBTB10, YY1, INHBC, NMT2, RCHY1, MET, KAT6A, TPCN1, KDELR2, TLL1, KLF8, KLF13, MYCN, KRAS, GALK2, ANKRD12, MDC1, GMPS, LMBR1, SMAD3, ZFHX3, SPTAN1, FLT3LG, PCSK1N, TCOF1, CLN8, PEX13, NIN, TIGD7, HBP1, TBC1D10A, ATP5PD, STRN3, FUBP1, PUM2, CAPNS2, RAB22A, SIRT5, CABYR, ZBTB20, FGFR2, TEDC1, C5orf15, PITPNB, PTPN2, PRKAA1, DDX55, BRK1, ZNF415, HCN2, ARFGEF2, SBF2, ZNF502, CITED2, BCL10, PIGO, MGA, TMEM245, ARMC8, TRIP12, FATE1, TFRC, ITGB3, HEMK1, NR5A2, SLC6A16, ANKRD6, MAGI1, EIF3M, MAP3K12, KLHL5, BACH2, PITX3, AVL9, AP2A2, NDUFA10, MPHOSPH9, SMTN, TONSL, CAPS, ERAP1, PTK2, PCM1, ABHD4, DNAAF2, MRPL55, PPFIBP1, CHD6, PLXNA3, MRPL2, PHKB, SRSF8, ATPAF2, CDH22, FUT2, DDI2, SMARCC1, FCGR3A, IL27RA, ANKRD9, IP6K1, UGP2, DSTN, GALNT7, SPMIP6, HLCS, ARID1B, SCIN, ELP2, JAK2, CYTH3, AFF1, VPS26C, RAD9A, MMP24, CTTN, WWC2, RAB6A, MATN4, BPTF, ZNF20, FUBP3, TP73, SPIRE2, CYP20A1, LPCAT3, GPX6, RAB3A, LDB2, NPAS4, ZNRF1, ADAMTS7, VAX2, MAP4K4, RWDD2A, MEGF10, TBL3, GPATCH2L, KCNJ15, CBX5, WWOX, F11, CPT1A, GDAP2, FBXO3, SPAG8, RBBP6, MTA3, RAD50, FGD6, STK11IP, GLYCTK, BPNT1, SQLE, AGA, CITED1, DICER1, CTSZ, FRS3, IZUMO4, SLC30A6, STAMBP, MACROH2A1, PRCP, ZNF292, ZNF839, EHD3, RUFY3, SESN3, SLC39A6
